Gene lists read by software from the paper's tables and supplementary files (Rummagene). Names were converted to human gene symbols, whatever the organism studied; row order is not kept.

Genes (5): TNFSF13B IL10 IL6 IL13 CD40LG
Column: STEM-39-803-s003.docx-2-Unnamed_0
Caption: HLA‐DR, HLA‐ABC, CD178, CD276, CD29, CD54, CD106, and isotype control antibodies (Supporting Information Table **S1**)  Table S1. Flow cytometry used anti‐human monoclonal. antibodies Table S2. Antibodies and cytokines data  Click here for additional data file

Paper: PMC8248326
